Paper: PMC9670195
Source: Rummagene, which extracts columns of genes from supplementary tables. Genes are given as human symbols even where the study used another organism, and not in the table's order.

Column: EMBJ-41-e111158-s005.xlsx-proteinGroups_20200310_LEADING-Gene_names; EMBJ-41-e111158-s005.xlsx-proteinGroups-Gene_names
Caption: test this, we isolated each TgCRMP‐HA3 and its associated proteins by affinity capture (Fig **EV3**)  Dataset EV3  Click here for additional data file
Genes (224): RPL19, KRT2, RPS5, TOMM40, FH, CLIC4, LUC7L2, ZNF638, SLC25A22, RPS2, GAL3ST2, CTSD, H1-5, PITRM1, FASN, PRSS3, MRPL4, VDAC3, KRT78, DHCR7, ACAA2, HSPD1, GPBP1, DECR1, SLC25A6, STT3B, EPB41L2, HSP90AB1, NACA, IMMT, HKDC1, KRT9, PGAM5, ATP5PO, H1-10, YWHAZ, VPS35, SLC25A10, CCT2, DSP, DNAJB11, RPS6, KPNB1, CLTC, SEPTIN14, C1QA, GDPD3, MRPL37, SLC25A5, ACADM, VPS13A, SDHB, NDUFS3, HSP90B1, HSD17B10, TGM3, NOL12, ARGLU1, SERPING1, UTS2, EML6, LUC7L3, AGK, YWHAQ, SSR1, C1QB, RPL13, RSRP1, GPC4, KRT79, ANXA1, MAGT1, METTL22, PDHA1, GLDC, MDH2, KRT10, FN1, SFXN4, PYCR3, IMP4, UQCRC2, DSG1, LONP1, YBX1, FHL2, RPL3, HSPA5, KRT6A, KRT18, HSPA9, SLC25A12, ATP1A1, GANAB, EIF2S1, EEF2, ZNF727, ACAA1, PRPF8, ZNF317, TLL1, HNRNPK, SERPINH1, NPM1, ERVV-1, TFRC, MRPL38, GDF15, PRP4K, H4C1, ERGIC1, BTF3, SERPINB3, SLC25A3, RPN1, KRT14, MRPL15, DDX27, HSPB1, CCDC87, SNRNP70, RPS17, SFRP1, RPS8, CANX, KRT16, NCOA3, SLC25A4, CCT6A, RPS14, MRPL39, ENO1, VDAC1, SLC25A13, TUFM, KRT17, BUD23, ETFA, SHROOM3, H1-0, PKM, RPL7, SERPINC1, RPN2, C3, PDHB, EBF2, RPS18, LAMA5, KRT1, MYH9, SLC25A11, CBLN1, HRNR, EEF1G, DDX28, KRT8, STOML2, PHB2, PHB1, SRRM1, PTBP1, KRT5, ACO2, ATP5F1C, NDUFA8, PRSS27, C1orf35, NUP155, MIER3, ANP32A, SRP68, FABP5, PCBP1, RPS23, USP24, H1-4, RPS3, RPS4X, ATP5F1B, TRIM4, RHPN2, C1R, SQOR, COL7A1, DPM1, MYOF, LUC7L, ALDH18A1, VIM, S100A9, RPL4, GAPDH, RBM39, TGM1, LMNA, RPSA, PYCR1, SFXN3, RPL13A, VDAC2, ITPRIP, IDH2, CCT3, ATP5F1A, BCAR1, ACAT1, RPS3A, RPL5, SDHA, ALDOA, ACTBL2, ITIH2, TCP1, JUP, MTCH2, CREG1, LYZ, RPL8, CLIP1, NDUFA10, RACK1, LRRC59, STON2

Column: EMBJ-41-e111158-s006.xlsx-proteinGroups_20200309_LEADING-Gene_names; EMBJ-41-e111158-s006.xlsx-proteinGroups-Gene_names
Caption: capture (Fig EV3A) and analyzed the associated proteins by liquid chromatography–tandem mass spectrometry (Datasets **EV2**)  Dataset EV2  Click here for additional data file
Genes (233): GSDMA, TGM1, FHL2, ETFB, ATP5PO, RPL3, UQCRC2, CLTC, COL7A1, H1-4, MCU, KRT78, SSR1, HRNR, PRP4K, STT3B, ACAT1, LONP1, IMP4, MAGT1, GPC4, VDAC3, ZNF727, SERPINB12, RPN2, FECH, TUFM, ACTBL2, KIF5A, DDX55, HNRNPK, RPL19, IDH2, NCAPD2, H1-5, PDHB, MOGS, ATP5F1C, RPL5, ZZEF1, RPL13A, FABP5, COPS3, PYCR1, DDX27, HMGCL, MRPL38, RPS8, TTLL11, H4C1, MRPL39, RPS18, MYH9, LRRC59, DSP, MYOF, GDF15, NOL12, DDX18, LETM2, ANXA1, RPN1, SLC25A13, VAPA, SERPINB3, RSRP1, TFRC, MRPL15, C1QB, KRT14, DECR1, GPBP1, VIM, KRT10, JUP, UTS2, TRIM4, SDHB, TLL1, BUD23, TFB1M, DNAJB11, ACAA1, SFXN3, RPL7, CTSD, RPS4X, KRT9, PYCR3, SERPINH1, EIF4A3, DPM1, FH, ATP1A1, KRT2, CBLN1, ERP44, PRKCA, PLCD3, C3, BCKDK, SLC25A6, LRCH1, MDH2, GANAB, HKDC1, RPSA, H1-0, CPOX, FASN, RPL13, CP, C1QA, ACAA2, SLC25A5, CENPV, RPS3A, ETFA, PRSS3, ERGIC1, NIFK, PNO1, PSIP1, HSD17B10, ERVV-1, PGAM5, EPB41L2, GAPDH, HSPB1, H1-10, NUP155, SLC25A12, SULF2, TOMM40, HSPA5, C1R, BCAT2, ALDH18A1, RPL7L1, DIMT1, IMMT, PTBP1, MRPS9, RPS2, KRT17, KRT5, SRRM1, FN1, MRPS27, ALOX12B, SDHA, RBM39, ARG1, LUC7L3, PHB1, PCBP1, TGM3, SLC25A4, RPL4, KRT18, C1orf35, NACA, AGK, SLC25A3, UQCRC1, MRPL37, EEF1G, SERPING1, LUC7L2, LUC7L, YBX1, PKM, EBF2, NOP53, DSG1, GLUL, RPL8, ALDOA, TCP1, BCAR1, RPS5, HSPA9, UBE3B, RPS3, ENO1, ARGLU1, DHCR7, VDAC2, HNRNPC, RPS23, HSPD1, ATP5F1A, MIER3, PUF60, KRT1, USP24, PITRM1, RPS6, METTL22, HSP90AB1, SERPINC1, CANX, PTCD3, MRPL4, SLC25A10, GNL3, U2AF1, VAPB, ACO2, CCT6A, ZNF638, STOML2, RACK1, NPM1, NDUFS3, ATP5F1B, SLC25A11, VDAC1, HSP90B1, S100A9, VPS35, BTF3, RPS14, VPS13A, YWHAQ, HNRNPM, DDX41, DDX28, GLDC, KRT16, EEF2, PHB2, RPS17
